Paper: PMC7304353
Source: Rummagene, which extracts columns of genes from supplementary tables. Genes are given as human symbols even where the study used another organism, and not in the table's order.

Column: MCS005231Mil.nxml--Gene
Caption: intellectual disability, respectively. Causal variants of provider-substantiated diagnoses are provided in Table 2 and **Table 3**  Summary of causal variants in a pediatric exome cohortAMPD2COL11A1AP4S1HYLS1IDUAKERAPOLR3BPARNPYCR1AP4M1HBBMED25OPA1RYR1SAMHD1SLC17A5SLC22A5SLC6A3SRD5A2TBCDTRNT1UBA5IFT140NUBPLABCC9ANKRD11ACTBARID1BATP6V1ACACNA1CCAMTA1CAV3CCND2CHD2CHD7COL3A1CREBBPCSNK2A1DYRK1AEFTUD2EHMT1FLGbFOXG1FOXP1GABRB2GABRB3GABRG2HNRNPKHRASKANSL1KMT2DMED13LMYT1LNBEANEDD4LNOTCH1NSD2PPP2R5DPTPN11PUF60RAI1SALL1SATB2SCN1ASCN8ASERPINC1SETD5SHANK3SLC2A1SMAD4SONSTXBP1SYNGAP1TBL1XR1TBX1TCF4TUBB4AZEB2DDX3XIQSEC2KDM5CMECP2MED12NAA10PIGARPS6KA3SMC1A
Genes (86): TBX1 SHANK3 RPS6KA3 MED13L KANSL1 SATB2 SCN8A CCND2 CAMTA1 HNRNPK FOXP1 SALL1 PPP2R5D RAI1 SLC2A1 TRNT1 SMC1A SERPINC1 NEDD4L SCN1A MYT1L CSNK2A1 SMAD4 NAA10 COL11A1 AP4M1 TCF4 COL3A1 OPA1 PUF60 ANKRD11 PTPN11 TBCD SETD5 PIGA ZEB2 MED12 SON PARN AP4S1 PYCR1 UBA5 SYNGAP1 MED25 GABRG2 KDM5C DYRK1A GABRB2 NUBPL POLR3B EFTUD2 GABRB3 SAMHD1 MECP2 KMT2D ATP6V1A CHD7 ACTB IDUA TUBB4A HBB AMPD2 IFT140 SRD5A2 NOTCH1 CREBBP SLC17A5 DDX3X TBL1XR1 CAV3 KERA NSD2 IQSEC2 HYLS1 SLC22A5 RYR1 HRAS EHMT1 CACNA1C SLC6A3 ABCC9 ARID1B CHD2 NBEA FOXG1 STXBP1

Column: supp_mcs.a005231_Supplemental_Material.docx-0-Gene
Caption: Supplemental Material
Genes (6): PIK3R2 TRIP12 CDKL5 IQSEC2 ARX ARID1A
